Paper: PMC6105712 (part 7 of 7)
Gene lists read by software from the paper's tables and supplementary files (Rummagene). Names were converted to human gene symbols, whatever the organism studied; row order is not kept.

Column: 41598_2018_31102_MOESM4_ESM.xls-Gene_lists-Unnamed_20
Caption: Table S3
Genes (902): PEG10, MYBPC1, INA, CCDC169-SOHLH2, ZFP36L2, CEP20, DAPK3, ADGRE2, PDE7A, EXOG, PCYT2, KCNH1, ASPM, TPM3, AXL, MCRIP1, GGA2, TOR4A, TNFRSF21, HMGCS1, ITGB8, FBXO27, TIPE3, PLEKHG7, IGK, ARHGEF37, PRC1, DENND2C, TPX2, KLHL30, MYOM2, AKAP6, YIPF7, ACLY, VARS1, SYPL2, ETV5, AGBL1, TRIM38, PPP1R27, FAP, BCL2L11, TBX15, SMYD1, PPP1R1A, PAICS, TXLNB, ABI3BP, ADCY2, CEACAM19, TLE3, CELSR1, DHCR7, SLC16A2, RHOB, VCAN, KIF18A, LRRC58, COX6A2, LFNG, BUB1, RCC2, INPP5F, CCNB2, ACACA, ZNF106, DGKI, SGTB, CASZ1, MEF2D, IGFBPL1, TSPAN2, RGCC, USP38, CTSH, IGSF8, HIPK3, DMD, RGS13, KIF2A, MYBPC2, MAPKAPK3, DNAJC10, TGM2, XIRP1, PCNA, INHBE, CTNNA3, SBK1, TNFAIP6, PABPC4, TRIM63, ZNF622, TMEM164, CD24, NCS1, MVD, PLTP, PPP1R3A, ZNF610, BTG2, CSPG4, MYF6, NES, ZC3H12C, STAM2, DCLK1, NAV2, CDK18, LTF, NREP, FIBIN, MSANTD4, CD55, PDLIM3, PPTC7, TPM2, BOP1, LEUTX, SRPX2, XRCC4, PTPN13, NDP, MAPRE1, PDE2A, YARS1, TNNC2, NUSAP1, PHGDH, MAP3K8, SRF, MAP3K20, COL11A1, IMPG2, UCP3, ALDH1B1, HDAC5, MMP14, NCAPG, URB1, ACSL4, MYBL2, SLCO5A1, RRP1B, ELN, CDK1, TRAF5, TOR1AIP2, RPRM, FST, KATNB1, ZNF280A, PTP4A3, CKAP2L, EXO1, EIF4EBP2, LTBP1, PDLIM7, PBDC1, ATAD3A, RB1, VTA1, XIRP2, KIF24, SVIL, GAMT, NTF3, ITGAX, LZTS1, MMP15, SLC25A4, TCAP, GDPD5, CHI3L1, NRAP, TK1, DUSP10, OSGIN2, CACNA2D1, FBXO16, PGP, KIF2C, NACA, HJURP, SHD, CTSC, OTUD4, USP2, EIF5AL1, ACSS2, SSX4, PPP1R12B, MYH7B, ATP1B4, CLINT1, ABCC9, RPN2, SGO1, PGM5, TNNT1, TMEM158, CAPN3, CENPP, FGF7, ABCA4, MYO5A, PDCD1LG2, SEL1L3, SLC35F5, VCF1, GPSM2, GSTT2, TNNI2, NAV3, ALDH1L2, COL6A3, SERPINB12, MYOT, ATOSB, PKP1, MAL, KCNB1, TAF9B, ADAMTSL1, FBXL22, A1CF, MINAR1, MID1IP1, NEMP1, RUBCNL, TIMM50, VSTM4, RDH5, KCNQ4, ADAMTS4, UTP15, HTR2B, TGFBRAP1, PRKCA, LMOD3, INPP4B, NRG1, AKAP13, HAS1, PTGS1, POSTN, TMOD1, GDF6, MYL2, PPM1E, CYP2J2, HACD1, OLFML2A, SMIM15, INSIG1, METTL1, ENO3, PRKAA2, JPH1, ITGB1BP2, TNC, GRAMD2B, SETDB2, DLGAP5, AIF1L, SH3BGRL2, CMYA5, INO80C, VCAM1, CCNE2, DESI2, RNF144B, PPARGC1A, HASPIN, BAMBI, UAP1L1, UTP11, LPCAT4, MMP2, BMP2, APOOL, PSPH, GPRC5D, TRAF6, PYCR1, WSB2, ESCO2, ZNF592, TPD52L1, YRDC, ANTXR2, ASF1B, MYOZ2, RASAL2, PPDPF, ZFAND3, MYOM3, PCDH7, UNC5B, SDAD1, NDC80, MLIP, TRIM72, FDPS, JAM3, KNSTRN, CMKLR2, AMZ2, PRKG1, TAGLN, UNC45B, SLC4A3, AHR, IGSF22, TOP2A, PRDM8, SH3BGR, NID1, FHOD3, RAP2A, ERBB4, EFHD2, HSPB6, SLC2A4, VAMP3, ODC1, MYH6, DCBLD2, DPYSL5, BIN3, DNAJB5, GNA13, GRIP2, SYT6, SACK1D, CTNNAL1, SH3PXD2B, PCGF5, MAPRE3, SLC1A3, COQ10B, LBH, PALMD, TMC6, TGFB1I1, KIF14, ARID5A, NEXN, TPRG1, ROS1, CDCA2, STC1, KCNA10, ZNF280B, ITGA4, PACSIN3, CAVIN3, PHF10, BEAN1, CASQ1, CLMP, E2F8, MYBPH, EGF, C1orf105, FZD3, COLQ, ARHGAP29, A2M, MPI, RGS2, PTPRB, NT5E, LRRN3, TEX2, DRP2, H2AC21, IGF2R, SQLE, AURKB, CRLF1, CIT, KIF20A, PAQR5, UBE2W, E2F7, GRK3, SGCG, ST8SIA2, SHF, KPRP, SERPINB7, DUSP3, TOMM40, ACTR3, CADM2, FOXM1, RCAN2, WARS1, SERPINH1, HMBS, SNX17, C1QL4, CNN2, CARNMT1, EIF5A2, LPXN, C3orf52, LRRN1, LRRC1, LDHA, PRR11, NUFIP2, ZNF639, TFPI2, MCM10, TJP2, TBL1XR1, CDH11, ALYREF, SUCO, COL10A1, CDC45, THEMIS2, LRRN4CL, FAM120A, DDN, CFL2, DMWD, RASGRF1, DTL, ACAN, PLAAT5, USP14, AHNAK2, PODXL, MYOG, THSD1, CNPY1, RTL8B, PLN, VLDLR, C2CD3, NUDT11, RRAD, GYS1, NXPE2, FASN, CACNA1S, PRKAG3, GRSF1, NEK6, GEMIN5, TUSC2, FRMD4B, SEMA3A, SLC6A13, PLIN3, PAMR1, MYH8, CYSLTR1, MOB1B, SKA1, NPTX2, CRIP1, SLC24A2, MAMLD1, ZNF438, PPP2R3A, HMGCR, CCBE1, KDM1B, TSPAN14, APOL4, CYP4F2, FLVCR2, POU5F1B, P2RY2, FSD2, SLN, PLEC, CYLD, ITGB3, GPNMB, SORBS1, HYOU1, CKMT2, FUOM, MYH7, MGAT5, SLC6A6, HK2, MAMDC2, CDC20, JPH2, PHOSPHO1, TMOD4, VMA21, ITPRIP, CDC6, NPPA, DUSP7, CKM, CENPF, IL21R, NEB, TAMALIN, RABGGTB, ATXN7L3B, WNT5A, BNC1, CKAP4, PCDH19, SPRY2, PKHD1, SCN5A, MYORG, LOXL4, PREPL, CD36, HS2ST1, MYH2, CHSY3, SNRPN, CHST3, SLCO3A1, HECW2, GSTT4, KLF2, FAM20C, BHLHE40, FBLN1, ARL4D, SAP30, RUSC2, EP300, MKI67, LDLR, ATP8A1, KRT80, TTLL11, CCNK, EN2, PPME1, IPO4, PLEKHA2, SCN3A, PRR16, TIAM2, LIFR, DYNLL2, SLC44A3, RARB, MGAT4A, NOAZFP, CA7, FILIP1, CAPN6, IL6ST, PPID, CEP55, CSRP3, HRC, MCF2, H1-5, COASY, MTM1, VPS37B, LRRC39, DMC1, TM4SF1, CPEB2, NPNT, RGS4, TSR1, FNIP2, SEMA3C, PURB, SLC6A15, DACT1, ANLN, MYL9, ENOPH1, PLK4, CEMIP, DSTN, POLR2C, DNTTIP1, NCKAP5L, BTBD6, LRP8, MIDN, UCP2, RPL3L, KLHL40, TAF13, SHCBP1, TICRR, ZNRF3, FKBP4, CPZ, KCNJ2, GPRC5B, FZD6, SNX12, PANX1, COX8A, SLC17A2, C11orf24, GALNT17, TMEM11, CCNA1, ADIPOR1, TGFB2, H4C13, ELK3, FTSJ1, ZBTB10, ARL4A, PCLAF, EFHD1, ITGA5, CSTF3, HSPB8, FABP3, RAP1B, SRPRA, GSTT2B, FRAS1, FRK, SREBF2, PGAM2, ADAMTS9, PLK1, TUFT1, GPKOW, RFLNB, VGLL2, TPP1, MAPDA, RNF115, PCDH18, ZWILCH, ZNF474, DUSP8, PRKCQ, ACTN2, ITPR2, CACNG6, PTPRD, CHRNG, IQCK, PADI2, MET, NOP14, SLC38A1, CACNB1, DCK, CAND2, PPM1K, HENMT1, CYRIA, CD276, SCD, MYOM1, NEGR1, CENPI, RRP12, ICOSLG, NT5DC3, NCAPH, FLG, CDK4, CCND2, MYH9, OLFM2, MYL3, SULF1, ULBP1, ANKRD50, TIMM8A, DNASE1L1, ANKRD52, COLEC12, IRAK1, AVPI1, ADGRG1, FEM1A, TNNT3, MME, ITGA11, CHAC1, SRL, FHL3, HAPLN3, ZYX, TUBA8, TCAF2, LDLRAD3, EEF1A2, PLP2, GUCD1, CLCN4, ADAMTS5, NGFR, ACTA1, RASL11B, AFAP1L1, ATP2A2, SREBF1, PKP2, SCN4A, ARHGAP11A, TTN, SLC6A9, SMIM5, RGS16, FCER1G, HBEGF, SKA3, MICAL2, PIK3C2B, TUBA1A, EYA3, ESYT1, UHRF1, NID2, PKDCC, TGFB3, FMNL1, PM20D2, BORCS5, DPP9, CAVIN4, ITGA7, CCDC190, APOBEC2, PDIA4, TRDN, CMKLR1, ZNF451, L1CAM, MTHFD2, H2AC13, GPX7, SH3GL1, GTSE1, KIF23, HJV, STING1, JAG1, RBBP5, NFX1, SERPINE1, DHCR24, ATP8B2, MGLL, SH2B3, SMOC1, BRF1, HDAC9, KCTD12, NMNAT2, GMPR, POP1, SNX6, HMBOX1, TIMP3, BASP1, F2R, MEF2A, NLN, RAB40B, PDZRN3, C6orf120, CACNG1, DEPDC1, BGN, HAS2, EREG, SEMA6C, CAV1, SLCO4C1, CDCA8, ACTA2, PLAU, CACNA1H, FAM13C, FER1L6, H6PD, ALPL, CAMK2B, NSMCE1, LIPG, PPP1R3C, FAM111B, KLHL31, CD46, CERS6, STARD4, MCAM, P2RX1, CDH8, GPC6, CCNA2, HSPB7, SOD3, FAM227B, TSPAN7, GBP6, MICAL1, EDNRA, CARNS1, INHBA, BRIP1, TP53I11, PLCH1, CRIP2, SEMA7A, C10orf71, PBK, LMOD2, AGL, RAPH1, CRMP1, CNDP2, VEGFA, CNNM4, ENAH, AKNAD1, HUNK, SGCD, FSTL3, COPZ2, PSMA3, MOSPD1, XBP1, IER3, POLN, CA3, ARPP21, GJD4, OMA1, UBE2D4, MYH3, GRIK2, JPT1, NAPG, IQCB1, MEF2C, MPC1, TAL2, PNPLA3, HCN2, EHBP1L1, CFAP61, EGR1, NR4A1, LDB3, SORBS2, CORO7-PAM16, GNAI2, YES1, PCK2, STMN2, PRICKLE2, SLBP, IGSF23, NMRK2, MSMO1, TACC1, ENC1, THBS2, MSN, CDC42EP1, MFSD2A, CD109, H2BC14, OLFML3, STYX, WIPF3, PLEKHO1, MYLIP, MFAP2, PDXP, HTRA1, TP53INP2, MELK, RTL3, KRT31, EAF2, RAB9B, SCAF1, TMEM38A, HTR3E, NPAS2, SLC1A4, PI4K2A, RRM2, ERLIN1, TCEAL7, SACK1H

Column: 41598_2018_31102_MOESM4_ESM.xls-Gene_lists-Unnamed_21
Caption: Table S3
Genes (382): ADAMTS12, TSPAN9, ASB9, ACSL3, ABCG1, DYSF, CALU, CLCN6, PAG1, CAMK2A, RPL37, CBS, CASQ2, MYL12A, MYL11, POLR3H, PRKAB2, CSNK1E, TNIP1, WDR1, LMCD1, ACOT11, IL32, TNNC1, CCDC3, PGBD5, KPNA4, SCG2, MAK16, SYTL2, FAM43A, ACHE, GIPC2, FOSL2, PAPPA2, TRIM54, DOK3, ARHGAP24, KIF15, NRXN2, SIGLEC9, MYL4, SIK1, KCNN3, EPGN, PLEKHF1, ZNF280C, MTHFD1L, SIPA1L1, MAP1A, SLC1A5, RAET1E, PTK6, CHST7, IRS1, RPL12, KDELR3, DMPK, PVR, TMEM38B, CTHRC1, ASTN2, LCE3D, CHIT1, ENDOD1, MPP4, ADRA1B, TRIB3, CD44, THBD, GLS, MACROD1, BCKDK, DIPK1A, MTUS2, PPP2R3B, ADORA2B, PROB1, PIPOX, SLC44A2, ABLIM3, NAV1, ABTB2, MYL1, SBDS, MSRB1, CDK6, NAA50, SSNA1, KISS1, UBE2C, MYO1B, CABLES1, MVP, AK1, BAG3, AFF2, MYPN, DNAJA4, SNX18, AFAP1L2, PALM2AKAP2, C1orf87, HSP90B1, COL27A1, ADAMTS6, TMEM182, P4HA2, TNFAIP3, LIMS3, OSBP2, RPL10, RRAS2, NKAIN4, TAF1D, SRPX, SFXN3, VNN1, RAD51, ICMT, MRTO4, TMEM233, KRTAP5-9, ICAM2, IKBIP, LAPTM5, AMMECR1, RRAGD, SAMD4A, SPTB, TMEM231, SNTB1, SLC16A3, WIPI1, SLC4A4, KCNC4, FITM2, KANK1, NEFM, NEK2, VSTM2L, CALHM5, ITGA3, UBASH3B, PLCE1, COL4A1, OTUD1, CCDC39, GBP2, PLAT, ZBTB7C, OR4S1, IDI1, SMAGP, BCAT1, RASA4, COL1A1, RSPRY1, CREB3L1, TEX35, MSI2, ICAM3, RALA, BIRC5, TPSB2, S100A4, FBXO10, ALCAM, CYB5R1, DKK1, HSPA5, OR6B3, MAP1LC3C, PRAC1, DTNA, KLHL4, CIPC, SYNPO2L, RNF122, WWTR1, PRRX1, DYRK2, RBFOX1, TMTC1, AGT, PSORS1C1, SLIT2, POU3F1, RBM24, OBSCN, GALNS, PLEKHG5, IQGAP3, ADAMTS1, RGS3, P4HA3, MYO10, FGD4, SEMA6A, CDK15, GDF15, SMTN, PIGP, SMPX, MYL6B, COX7A1, NFASC, LAMB3, WDR5, ARPP19, TUBA3E, MTPAP, AK5, ARSF, TULP4, KIRREL1, FADS1, KLHL41, SOCS3, KCTD15, PTPRF, RANBP3L, TENM2, NUDT14, ELAVL2, NOTCH1, AGMAT, ADAM17, SLC25A32, ENPEP, SLC2A5, SLC8A3, EOLA1, TAS1R1, PTP4A2, GALNT13, PALLD, SPOCD1, SOX15, DYNLT3, PCDH9, SCX, FBLN2, ASAH2B, TNIK, DLGAP4, CCDC144A, ALDH1A1, LRRC14B, CSRP2, NPTN, SLC41A1, KIF4A, HGS, GJA1, SGIP1, NR4A3, SLC38A3, SLC7A1, HSPB3, RPS12, FBXO30, SLC39A14, LIMS1, GPR34, GREM1, KCNMA1, NEURL2, AIG1, SHISA2, MYO1D, C7, ADAM19, SHB, TUBB6, CPEB4, USP13, ANKRD2, ST6GALNAC4, NOTCH3, AK4, AMIGO2, TPM1, COL5A1, GLUD2, PVALB, LRRFIP1, RPS26, GSN, DAAM1, NUPR1, FLRT2, CIDEC, RASD2, ATXN1, SSR3, PLXDC1, NCAM1, SRPK3, TARS1, SLC26A7, MYCL, JAG2, CYP51A1, RSPO3, RGMB, ALPK3, SCGB1D2, FERMT3, EIF5A, CRYAB, RAMP1, GOLGA6L2, NECTIN3, ECHS1, DKK3, MACF1, TNS1, FXYD3, OARD1, GTPBP4, MYO18A, ACSL1, LRRC17, KPNA6, SLITRK4, PACSIN1, COL19A1, ACAT2, SIRPA, LIMCH1, NTN4, RECK, LTBP2, DCN, UTS2R, NHS, TMEM236, EPHB3, EML1, S100A16, ADAMTS14, OR52I1, PRICKLE1, MYC, SYNPO2, MYF5, ARHGAP10, SDC2, ANGPTL2, MANF, SERINC5, UBQLNL, ACVR1C, SLC22A15, PDLIM4, SPEG, MAP4, XPOT, MEDAG, SHISA4, HMMR, HTRA3, MROH8, EXTL1, TUBA1B, CCDC141, ERBB3, FILIP1L, DES, TUBA1C, TPM4, FBLIM1, CYP4A11, CORO6, LUM, MTCL1, LAD1, COL8A1, ADAM12, ITGB6, EPB41L3
